Paper: PMC8487313
Source: Rummagene, which extracts columns of genes from supplementary tables. Genes are given as human symbols even where the study used another organism, and not in the table's order.

Column: keab098.nxml-Table-CCBM
Genes (43): AMBP, B2M, C9, CA9, CALCA, CCL1, CCL15, CCL17, CCL26, CCL27, CCL28, CCL4, CCL8, CXCL10, CXCL11, FSTL1, GAS6, GDF2, IFNA1, IFNB1, IFNG, IFNGR1, IL10, IL12A, IL12B, IL1B, IL21, IL23A, IL27, IL2RA, IL6, IRX1, MIA, MMP9, PECAM1, S100A8, TIMP1, TNFRSF13B, TNFRSF18, TNFRSF1B, TNFRSF8, TSLP, ULBP2
